Source: Rummagene, which extracts columns of genes from supplementary tables. Genes are given as human symbols even where the study used another organism, and not in the table's order.

Genes (58): CHCHD3, RAB1A, RPL13A, MAT2A, IRF4, TPI1, POM121C, MARCHF6, LDHA, HLA-C, PABPC1, H4C14, MECOM, TPD52, SLC2A3, TUBA1C, SEMA7A, GAPDH, TXNRD1, LDHB, MCL1, ACTB, PBXIP1, IL2RB, TRIB1, FTL, EEF2, YWHAQ, ACTG1, CDKN1B, ZNF217, VOPP1, HSP90AB1, H1-2, ENO1, DDX5, RORB, PGAM1, ENPP2, LDLR, PKM, TENT5C, GLCCI1, HSP90AA1, WASL, JUNB, HSPA8, UBB, MKNK2, NUAK2, TXNIP, MORF4L1, RPL15, TUBA1B, UBC, ASH1L, AHNAK, SLC2A14
Column: ppat.1002884.s014.xlsx-C_BCBL-1_2of3_wide_clusters-Supplementary_Table_S3C

Genes (57): MECOM, PABPC1, HSP90AB1, TRIB1, SLC2A3, TUBA1C, HLA-C, HSPA8, YWHAQ, UBB, RORB, POM121C, PGAM1, TENT5C, GLCCI1, HSP90AA1, WASL, CHCHD3, TPD52, LDLR, UBC, TPI1, LDHA, ASH1L, H4C14, EEF2, ZNF217, TXNRD1, MAT2A, ENPP2, MORF4L1, ACTG1, MKNK2, ENO1, PBXIP1, GAPDH, SLC2A14, FTL, VOPP1, TUBA1B, SEMA7A, MCL1, JUNB, PKM, H1-2, RPL15, RPL13A, AHNAK, LDHB, MARCHF6, TXNIP, IRF4, ACTB, DDX5, IL2RB, CDKN1B, NUAK2
Column: ppat.1002884.s014.xlsx-D_BCBL-1_3of3_wide_clusters-Supplementary_Table_S3D

Genes (24): SLA, BCLAF1, MICB, LDOC1, NFIB, CASP3, RAD21, TM6SF1, SMAD5, GEMIN8, RFK, TWF1, NFKBIA, AGTRAP, IKBKE, PIK3CA, XAF1, CEBPB, TNFRSF12A, SAMHD1, MAP3K10, MATR3, SNU13, ZNF684
Column: ppat.1002884.s016.xlsx-A_validated_KSHV_miRNA_targets-Supplementary_Table_S5A
Caption: and all but two showed enriched read clusters harboring the experimentally confirmed seed match (**Table S5A**)  Recovery of validated miRNA target genes by Ago HITS-CLIP. (XLSX)  Click here for additional data file

Genes (30): CARHSP1, CDKN1B, PAK2, WEE1, SLA, TP53INP1, TLE4, ARID2, CEBPB, CUX1, IFT38, FAM199X, PICALM, PKN2, PIK3CA, UBQLN1, ZNF652, TAB2, SMAD2, BACH1, ARL6IP5, MYO1D, INPP5F, SMARCA4, MASTL, LRIF1, KBTBD2, CCDC82, CHD9, E2F2
Column: ppat.1002884.s016.xlsx-B_validated_miR-155_targets-Supplementary_Table_S5B

Paper: PMC3426530 (part 3 of 3)
